Paper: PMC7290673
Source: Rummagene, which extracts columns of genes from supplementary tables. Genes are given as human symbols even where the study used another organism, and not in the table's order.

Column: jcm-09-01429.nxml--Gene
Caption: to be significantly higher expressed (p < 0.05) in ultracentrifuged and ExoQuick EVs, respectively (**Table 2**)  Summary of identified EV proteins using MALDI-TOF/TOF-MSAFMA2MSERPINC1C4BPACD5LC1RC4BC6CFHGSNHPIGHA1IGHA2IGKCIGHMMUCB*ITIH4KRT2PON1GCZNF705A
Genes (16): A2M, AFM, C1R, C4B, C4BPA, C6, CD5L, CFH, GC, GSN, HP, ITIH4, KRT2, PON1, SERPINC1, ZNF705A
